Paper: PMC2955618
Gene lists read by software from the paper's tables and supplementary files (Rummagene). Names were converted to human gene symbols, whatever the organism studied; row order is not kept.

Column: 1476-4598-9-258-S3.XLS-cANCER_RELATED_GENES-Symbol
Caption: genes, half from each group, had highly significant cancer related function (see additional file **3**)  Additional file 3Runx2 -regulated genes involved in cancer. List of 256 genes with established roles in cancer  Click here for file
Genes (240): AACS, ACHE, ACKR3, ACOT7, ACOX2, ADAMTS1, AKR1C3, ALCAM, ALOX5AP, AMD1, ANGPTL4, APOBEC3F, ASS1, ATF3, AURKB, B4GALT1, BAMBI, BARD1, BCAR1, BIRC5, BRCA1, CAMP, CAPN5, CARD9, CCNA2, CCNB1, CCND2, CCND3, CCNE2, CCP110, CD59, CD82, CDC6, CDCA5, CDCA7, CDCA8, CDK2, CEBPA, CENPA, CENPF, CENPU, CEP55, CHAF1A, CHEK1, CHEK2, CKS1B, CLGN, CNTNAP2, COL7A1, COLEC12, CPEB4, CSF1R, CSF2, CSMD1, CST7, CTDSPL, CTSD, CTSH, CXCL12, CYP2E1, CYP4Z1, DDR1, DENND2B, DFFB, DIAPH3, DLG2, DMBT1, DNMT3B, DUSP1, DUSP2, E2F2, EDN2, EME1, EPHX1, ETV6, EZH2, FANCG, FCGBP, GALR2, GBP2, GCGR, GDF15, GJB2, GLRX, GMNN, GPSM2, GRIN3A, GSTA4, GSTM1, H2AX, H2BC21, HIPK2, HMGB2, HMMR, HSD11B2, HSD17B6, HTR3A, HTRA1, IFI6, IFIT1, IGF1, IGF1R, IGFBP3, IL1RN, IL3, ILK, INSIG1, IQGAP2, IRS2, ITIH4, KIF11, KIF20A, KIFC1, KITLG, KLF4, KLK4, KRT8, LCN2, LIN9, LOX, LOXL4, LRP8, LTC4S, LY96, LYAR, MAD1L1, MAD2L1, MAFB, MCM10, MCM2, MCM4, MCM7, MELK, MERTK, MGP, MITF, MMP13, MR1, MSMB, MT1X, MTHFD1L, MUC1, MXD3, MYB, MYC, MYLK, NCAPG2, NEK2, NES, NKX3-1, NPTX2, NR2F1, NR3C2, NRP1, NUDT1, NVL, ODC1, ORC1, PARP4, PBK, PCLAF, PGC, PI3, PINK1, PIP, PLCG2, PMAIP1, POLD4, POLE, POLE2, POR, PPARD, PPARG, PRC1, PRIM1, PRKCD, PSD3, PSMC3IP, PTGDS, PTGER4, PTGS1, PTTG1, PXN, RAC2, RAD51, RAD54B, RET, RFC4, RGS2, RHOB, RRM2, RTN1, S100A11, S100A2, S100A4, S100P, SDC2, SERPINE2, SERTAD2, SGK1, SHBG, SIDT2, SKP2, SLC16A3, SLC40A1, SLC6A3, SLC7A5, SLPI, SMAD3, SMAD6, SNAI2, SPDEF, SPHK1, SPSB1, SSBP3, ST14, STX2, SYT17, TBX3, TFPI, TGFBR3, TGM2, THBS1, TK1, TM4SF1, TNFRSF14, TNFSF10, TOB1, TOP2A, TPM1, TRAF3IP2, TTK, TYMS, UBE2C, USP1, VAMP1, VEGFA, VRK1, VTCN1, ZFP36L2

Column: 1476-4598-9-258.nxml--Symbol
Caption: days of treatment with either Dox or vehicle in biological quadruplicates (a total of **1**)  Genes most responsive to Runx2 in C4-2B cellsTHRSPDNMT3LSMAD6SNAI2SOX9NR2F1ZFP36L2SMAD3RCOR2CTDSPLE2F2MED30MYCPSMC3IPMYBNKX3-1RASD1SGKCXCR7DUSP1PRKCDGPRC5CMERTKRARRES3EDG3SPHK1TGFBR3DDR2CDK2CDCA4RGS2BAMBINAV2SDCBP2PTK9LESPNLIMA1NRP1MUC1MAP1BSH3PXD2AS100A4SDC2CDH15CSF2PGCPIPFCGBPCXCL12VEGFAEDN2HTRA1KLK2NPPCTHBS1LCN2SHBGCOL20A1KITLGNPTX1IGFBP3SPOCK2CST7NPTX2CBLN2STC1TFPIGDF15
Genes (68): ACKR3, BAMBI, CBLN2, CDCA4, CDH15, CDK2, COL20A1, CSF2, CST7, CTDSPL, CXCL12, DDR2, DNMT3L, DUSP1, E2F2, EDN2, ESPN, FCGBP, GDF15, GPRC5C, HTRA1, IGFBP3, KITLG, KLK2, LCN2, LIMA1, MAP1B, MED30, MERTK, MUC1, MYB, MYC, NAV2, NKX3-1, NPPC, NPTX1, NPTX2, NR2F1, NRP1, PGC, PIP, PLAAT4, PRKCD, PSMC3IP, RASD1, RCOR2, RGS2, S100A4, S1PR3, SDC2, SDCBP2, SGK1, SH3PXD2A, SHBG, SMAD3, SMAD6, SNAI2, SOX9, SPHK1, SPOCK2, STC1, TFPI, TGFBR3, THBS1, THRSP, TWF2, VEGFA, ZFP36L2
